Gene lists read by software from the paper's tables and supplementary files (Rummagene). Names were converted to human gene symbols, whatever the organism studied; row order is not kept.

Genes (350): CYB5R3, RPL10, SLC25A10, SLCO4A1, ABCD3, DAD1, HK2, LMNA, NCLN, TRPV2, GPR107, COL6A5, LGALS3, ICAM1, LMBRD1, PHF20, TMTC3, TMEM33, AGPAT2, ATP5MK, RPN1, LRPPRC, XDH, DGAT1, DDX39B, RRBP1, GLA, GK, ANPEP, PDCD11, SLC2A6, PTPRC, SSR4, SLC7A6, ILF3, TMEM268, NIBAN2, DOLK, NLE1, ATP5PB, NARS1, RTN3, ATP5MF, CYFIP1, STEAP3, UQCR10, INPP5D, PHGDH, GBP2, H1-2, SSR1, DARS1, DEGS1, STING1, EML4, CYBB, MICALL2, AMFR, ADGRE1, FUNDC2, MFSD1, PLXNB2, HK3, MTCH2, MGAT1, PEDS1, TCIRG1, PLSCR1, RAB8B, CYB5R1, SORBS1, CDK7, NOMO1, ASNS, NCF2, RPSA, PLEKHM1, PRDX4, OXCT1, NRDC, FCGR1A, TOMM40, SLC33A1, ATP7A, SLC12A6, ZDHHC6, TMX3, S100A14, KLRG2, CAST, NSDHL, WLS, TNS3, TMX4, GOLT1B, ITGAX, TAP2, HSDL1, EIF2B1, UTP4, TMEM131, ATP13A2, UAP1L1, TMEM120A, DPM3, IFITM2, SLC25A12, CUL1, SERPINB6, CYB5A, CD68, AGPS, SENP3, PGAP1, LAS1L, PIP4P2, ALDH18A1, RPS28, MRI1, CSMD2, ATP6V0D1, MCM3, TMEM214, CLCC1, SLC25A13, CEBPZ, TMEM41B, PIGS, ORMDL2, SPTLC1, MRPS2, RPS20, SIPA1, RPS15A, ZDHHC13, GALNT6, FKBP8, MTAP, ADPGK, FCER1G, TNFRSF1B, MYOF, PRPSAP1, ACBD5, SLC29A3, ACSL1, PTGS1, CD63, VRK2, GPAT3, MAN1A1, SPEG, DDX27, SEC61G, LRP1, CS, HMGCR, SCD5, TIMM50, SHMT2, HLA-DRA, GPAA1, VWA5A, SLC4A2, RPL35A, ABCB1, TLR2, FRRS1, DDX39A, ERMP1, TIMM23, ATP5MG, SIRPA, EPRS1, MSMO1, RHOC, RAB32, HNRNPD, NMT2, UTP20, ELOVL7, RPS13, CASP3, B4GALNT1, ACP1, RAB1A, ABCA1, PGM1, SEL1L, SLC39A1, WDR46, DPM1, HSD17B7, CYBA, ABCD1, RENBP, TMEM43, SLC39A7, MCL1, DERL1, PRKACB, ADAM17, MINDY1, SLC12A4, SERBP1, RPS16, CCDC22, TMEM38B, COMT, ATP6V1C1, TTC27, PNPLA7, ODR4, BCAP29, DEPDC7, TOMM22, TMEM205, ELOVL5, VPS35L, RETREG1, KARS1, YIF1A, NOP58, VAC14, CANX, OAS1, POP1, CNIH4, MYO5A, CLN6, RALB, VMP1, KCTD12, KRT8, SH3PXD2B, RAB21, DDOST, HIGD1A, CYP51A1, ROMO1, FAM20C, SLC75A1, RPS6KA2, LRRC8D, GSDMD, OTUB1, LTA4H, PON3, MTX1, PPP1CB, UNC93B1, ABCB6, GUSB, MLEC, OTUD4, ALOX5AP, COX4I1, TMED7, NUP160, AARS1, HMOX1, EBP, ATF6B, CTSB, PRUNE1, SLC25A4, FAR1, TUFM, BAX, BTAF1, CERS5, ASPH, PLA2G4A, UBE4B, SLC25A3, MYO1E, UGT1A7, RAB5A, PELP1, SELENOI, MRPS30, TMEM168, TIMM44, EIF3K, SYNGR1, AGPAT5, HM13, TMX1, CLIC1, YIPF4, PSMB2, ITPR3, SPCS2, MLKL, NUP85, FLNC, ARL8B, LAMP1, ERLIN2, EMB, APMAP, HSPA9, GBA1, DHRS7B, CSF1R, ACTR3, TAPBP, DAB2, MRC1, ALDH3B1, GGCX, TMEM14C, NAA25, ATP2B1, SLC16A10, TMEM164, MGST1, GPR108, PTPRA, KRTCAP2, NUCLEOLIN, BMS1, SLC35A2, MAOA, ISYNA1, TYW1, SFXN1, MAGOH, VPS29, RHBDD1, CERS2, GPNMB, PDIA6, SNRNP70, EHD4, PIGT, ZFYVE27, VARS1, MAGT1, CD180, GDPD1, ACSL5, REEP5, RPS5, NDUFA9, SLC25A5, ANO10, FKBP11, POR, DNAJC1
Column: media-6.xlsx-Sheet2_Overlap_Bv-2_vs_JTC-Unnamed_1

Genes (1308): SCYL3, EIF3J, UBE3A, GMDS, LYAR, EXOC7, MDN1, MPG, CCDC88A, PSME4, TYMS, RACK1, SNRNP40, HCLS1, KLC1, CCT3, CD2AP, SIT1, DHX16, ZFPL1, MAGI1, EPHX2, NFATC2, PFN2, STRN, NEMF, ISOC1, PDLIM1, PGLS, GRK3, YTHDF3, TTK, LCP2, CEP43, SPATA2, PRRC2C, EHBP1, SNRPD2, TANK, HTATSF1, ALOX12B, NF1, TDP2, PRKCSH, VCP, DCTN4, LRRFIP1, SNX1, THEMIS, ARPC5, TCP1, UTP15, ANKFY1, CAPZA2, CD82, KAT7, ARHGAP15, EPS15, EBAG9, INCENP, WASHC5, GAMT, SAR1B, CNNM3, SART1, UBE4A, AGAP2, SRM, TNPO2, DLG1, SEC23A, COPZ1, MAN1B1, AGL, MYG1, PCBP1, METTL21A, ABHD16A, KIF11, EPB41L1, RAE1, PTK7, UPF1, PTPRK, SNX2, CCT8, RPRD2, SMARCB1, AP1B1, TUBGCP2, LDAH, EPB41L5, RPS6KA1, CDK1, SELPLG, EIPR1, GNL1, RHBDD2, VPS33B, PPFIA1, ARHGAP27, TBC1D22A, PRKACA, ESRRG, MYOM2, STK4, TMEM184B, GARS1, RTRAF, CSNK2B, SCRIB, AKAP10, SNX17, SMAD2, IGF2BP1, UBIAD1, ENDOD1, EHBP1L1, COPG2, DEF6, UBR5, DNTT, N4BP2, HMOX2, USP42, FER, RALGAPB, PSMG1, CNST, PAFAH1B1, GBF1, GTF3C5, KYAT3, STXBP3, RSL1D1, PKP4, HSPA6, NELFB, RAN, CCZ1, PPP1R13L, RCSD1, BOP1, RUNX1, LMO7, GNE, NELFE, SFPQ, DIAPH1, EIF2S3, MTOR, PRRC2A, ALG1, SLC9A1, PHIP, USP10, AQR, RPA3, TACC3, FADS2, CAMLG, RUBCN, RNASEH2A, DNAJB12, HEG1, ATG3, MBOAT7, PLCL2, PGM2L1, RNF213, ACOT7, RFC4, ARHGEF18, TMSB4X, PEAK1, SAFB, ATP2B4, MED15, RALBP1, RAB11FIP1, SUMO2, ZAP70, TBL3, CCDC138, UNC13D, U2SURP, RPTOR, RBM14, CEP97, OCRL, RESF1, DBN1, MOB3A, HGS, NXF1, RIC1, DEPDC1B, EFHD2, POM121, ETF1, DNAJB1, ADAR, TRAPPC9, ADD1, GAK, TAF6, INPP4A, TCOF1, GIT2, SMARCA4, IPO11, LIMD1, SPTAN1, GLRX3, DCUN1D1, WIPI2, GOLGA5, PPP1CC, EPRS1, CYBC1, TMED8, BOLA2, MAP4, PTAR1, PA2G4, DHX30, SIGIRR, TCF12, ACTN1, GMIP, EIF3I, SYNJ1, CASKIN2, MOB1A, CAPZB, INTS3, CLCN3, RFC1, LRP6, DOK2, EP400, ACBD3, GIMAP7, NEDD1, RCC1, SCPEP1, TM7SF3, SF1, CCT2, PCYT2, TIAL1, ABCF3, EXOSC4, DOCK10, CERT1, RPA2, VAMP5, PAPSS1, TUSC3, PRRC1, TBK1, WDR7, BPNT2, STAM, EXOSC8, ELOA, CNOT2, PRPF19, ZNF148, WDR18, PDCD6IP, NCOA7, RD3, ATP5F1C, ECHDC1, IRAK1, SEC23IP, PTPN22, RSBN1L, UBA5, IMPDH2, KIRREL1, PSME1, TTC4, PRDX3, PYCR3, ENSA, CDC50A, YWHAH, IDI1, HMGCS1, SMAP2, ARHGAP25, ALDH3A2, RIF1, RPS3, VPS53, CHMP2B, MON2, ARRB2, CTNNBL1, DHCR24, ZC3HAV1L, RGPD3, TXNDC17, TKT, RAB27A, SMC2, EXOSC10, COMMD10, TOLLIP, ZZEF1, SREK1, TASOR, PPFIBP1, NUP35, YIPF5, MARCKSL1, PPP6C, NUP188, PATL1, RABL6, GMPS, LIG3, ITSN2, CC2D1A, LCK, MAPKAPK3, GSK3B, HNRNPM, MTMR6, HNRNPF, SLC12A2, VEZT, GLIPR2, SEC24D, RUVBL1, CRNKL1, RIPK1, LMTK2, BIN2, ROCK1, CARS1, PSME3IP1, TOP2B, RHEB, PYGB, CDKN2AIP, RAB3GAP1, HNRNPA0, SPART, AKAP8, CDK2, MVB12A, AP2S1, PLCB1, NAE1, GRK2, TAOK3, VTA1, STX10, CHMP7, CHTF18, SLC10A7, TTN, PIK3C2B, ABCF2, HINT1, RFX1, BCAP31, PPME1, INPP5B, HMBOX1, NUMBL, RBBP6, ELMOD2, LDHB, TBC1D14, PRKAB1, MCMBP, TMEM106C, IL2RG, ROCK2, NUP88, DPY19L1, CCDC102A, CHD2, PSMC4, VPS13D, ITCH, DDX24, STRN3, HCFC1, LYPLAL1, PDE3B, MYO1G, CHUK, ARHGAP39, PALM2AKAP2, GNA13, AP2M1, TASOR2, N4BP1, GRWD1, ASPRV1, CARMIL2, NUDT21, ORC5, NELFCD, CCT4, RAB33B, NONO, CTTN, ATP11C, ATP6V0A2, SRSF11, FUT8, NBEA, GOPC, PECAM1, TP53BP2, RABGAP1L, PARP10, ARPC3, NUDCD2, SSH2, SPTBN1, ZDHHC18, PTPN23, C1orf198, SNRPC, XRCC5, UBR1, PUM3, AHCY, ARPC1B, IKBKG, CLEC16A, PRKCA, SPEN, CSDE1, BLTP3B, IFI16, LUZP1, CD3G, PTPN11, KIF13B, NT5C2, CD81, ARPC2, VIPAS39, SEC24A, SAAL1, NAP1L4, DCP1A, CAPN1, DENND11, FYB1, POLR2M, YEATS2, RPS6KA3, NUP58, AP2A2, IMPA1, CDC45, CORO1C, GAPDH, EIF2S1, WDHD1, LSM14B, HOOK3, GALNT1, PKN1, LSS, TAB1, UTS2, MDC1, ALMS1, CIP2A, RPL12, SRA1, FAM111A, NCK2, EIF4E2, CTPS1, MYO1B, BICD1, NUP214, DDX56, ZDHHC5, HS2ST1, CDK6, DYNC1LI1, USP5, EIF5, TBCD, EIF4A2, RUSC2, PPP3CB, CMTR1, MICAL1, RAD21, LEMD3, KIAA1549, SEPTIN1, PNPLA6, UBAP2, ARPC1A, DCK, DDX54, ZNF207, ZC3H15, CARHSP1, SEPTIN2, PPAT, CDCA3, METTL16, ADRM1, OSBPL5, TPD52, ABHD13, NSFL1C, CPSF3, ARFIP1, PRIM2, NCAPD3, SUGT1, ARF4, TNFRSF8, NHERF1, GOLGB1, EIF4E, SORD, APBB2, DPYSL2, TRAF3IP3, FANCD2, MAPKAP1, ANAPC7, NUDT1, NCAPG2, JMY, PIK3C2A, MARK3, ZW10, SIPA1L3, SF3A1, KARS1, CD7, SLC19A1, ABI1, ITGA4, SNAP23, FANCI, PSMD5, PPP6R1, TELO2, RBM10, TAGLN3, AAK1, ILKAP, XXYLT1, CD3E, FAM135A, RANGAP1, REPS1, RASSF5, FLII, UTP3, LIMD2, FRYL, PARVG, GTF2A1, NUP153, ATXN2L, PSMB9, PKN2, B3GAT3, STAG2, CBFB, RAP2B, NEK1, ATP2A3, PCNP, CHMP4B, AP2B1, GNPDA1, PRPSAP2, PAK4, CPT1A, PPP4C, SKA3, STK38, PPP1R18, DDX1, MMS19, RUFY3, OXSR1, ZCCHC3, XRN2, CAMSAP1, CNN2, HELZ, PPIP5K2, ITM2B, SMG9, RINT1, SENP1, NUDT2, LPXN, CCT5, MCM6, CNOT11, CD1A, BABAM2, SNX27, BRCC3, BRCA2, CMPK1, LRBA, LNPK, GCLC, TBC1D2B, IGF2BP3, DENND1C, SKAP1, SCD, KIF5B, PI4KA, DDX46, GYS1, EXOC2, TAF1, EDC4, LPP, GEN1, SLC30A1, TNRC6B, PLEKHA2, PPM1G, NCKAP5L, FGD3, AASDHPPT, PDLIM5, RASA2, XPO7, ARHGEF6, PLEKHA1, YARS1, PRKAA1, CNP, PGM2, ATG4B, PRPF3, SNX6, BRIP1, SF3B6, DOCK2, NUP43, RIC8A, KPNA4, PACC1, TXNRD1, ETNK1, TRRAP, VPS13A, AP4E1, NBEAL1, MGAT4A, MADD, ACTMAP, PPIG, VAV3, GBE1, OLA1, CDK5RAP3, NOMO2, SRPK2, PRAG1, FAM114A2, GRAMD4, NPLOC4, DNAJC9, RUVBL2, GSK3A, NIT2, POLR2G, EIF4H, FDFT1, CACYBP, NIFK, ALG11, MAP4K4, RAB11FIP2, TRAPPC12, ARHGAP45, EMC8, SNRPF, CXCR4, RAF1, SMCHD1, CEP350, PRPF6, POP4, PARG, NPM3, NAPG, UFM1, NUMA1, AKAP11, XIAP, NR3C1, MAGOHB, CNOT1, ADSL, POLR1G, ZFYVE1, PSIP1, SIRT2, OSBPL11, CEP170, CCDC88C, SIN3A, NCOR1, LZIC, IRAK4, TMED2, CCDC124, SH3GL1, SNW1, JAKMIP1, CRACR2A, ARID1A, STX5, NUP62, WDR44, ZFYVE9, ANKRD28, MIS18A, CD5, SBF1, RUFY1, PARD3, ZNF598, LLGL1, RETREG2, BET1L, CRYBG1, PAICS, TRIP13, DHX36, DTX1, SLC39A14, NUP107, VPS16, TBC1D22B, CIAPIN1, RELCH, NARS1, ZDHHC20, CIT, PCID2, DIS3, TMED7-TICAM2, RBSN, PIKFYVE, FAM171A2, PSMC3, CSNK2A1, BAG2, ITGAL, HSPA4, ANKRD17, FAF1, SMC6, SNRPE, DARS1, FKBP15, LARP1, CD3D, CDK5, CDC27, TFG, MAD2L1, CLASP2, DDT, CASP8, TAPT1, EPB41, C2CD5, ATP2C1, CUX1, LSM2, SNX5, SF3B2, CSRP1, GTSE1, NANP, ACAT2, BCL11B, OSCP1, MOV10, UBASH3A, PPP6R2, EIF4A3, WASF2, URB1, NUP42, ASCC3, RASA3, HDAC1, PGAM1, PLEKHA7, PSMC1, LMBRD2, FNBP1L, ADD3, RNF114, GGA1, RASAL3, RNASEH2B, EXOC4, ANKS1A, ARAF, SH3KBP1, BRD4, BTF3, SF3A3, DNAJC13, EPN1, RNF214, WASF1, VARS1, G6PD, PIP4P1, FIP1L1, IFIT5, CCDC117, CD99, PAG1, SRP72, NUDT16L1, RBM17, STAU2, TSC2, RECQL, PLCG1, RPL11, COG1, C1orf52, NEK9, FOXK1, PSMD14, PPP2R2A, ISG15, AARS1, CHORDC1, NME2, PSMC2, PDLIM7, EVL, RPS21, SYNJ2, CCAR2, MIOS, SPN, TULP4, GFPT1, TMED3, TTC1, GPATCH4, JAM3, PEBP1, SYAP1, LAMTOR3, ARHGAP32, VCPIP1, HSP90AA1, TMEM222, RSPRY1, UFD1, EXOSC7, PFAS, RRP1B, ARL6IP4, PPP1R12A, INF2, NIP7, USP7, CLGN, UNC45A, RALGAPA1, C11orf58, VBP1, PRP4K, RRP7A, PLEKHO2, DCPS, BCR, CSTF2, SNRPA1, TSPAN7, CC2D1B, USP15, BMP2K, RBM28, GRAP2, GOLGA3, PTBP1, NBEAL2, MAPRE2, PLXNA3, USP47, MARF1, DDHD1, RNMT, ARFIP2, XRN1, SORT1, FARSA, CYLD, EXOSC9, BNIP1, ATP11A, ENOSF1, ICAM3, USO1, CCDC43, STRIP1, SMU1, CDCA2, STAT2, ARL4D, TRAPPC8, PRKCB, AFG2A, CDKAL1, RAI1, PSMA4, PPP1R15B, AVL9, DBNL, MSN, SCYL2, CD247, SCAMP2, PRIM1, VPS8, ST13, LYSMD2, YTHDC2, FUBP1, HDGF, CSTF3, TBC1D10B, NUDT5, RAB8A, ATG2A, CROCC, PURA, RETREG3, ELOC, ARHGDIB, RPLP0, FUBP3, RICTOR, TMOD3, PSMB5, DVL2, SPRR1A, DDX47, MEN1, DOCK9, ADAM10, TOE1, WARS1, FHIP2A, STK26, PLK1, VPS37A, MRPS5, TBL2, SIPA1L1, CHMP4A, IPO8, DHX37, RANBP1, SYMPK, AMOT, C2CD2L, ANKHD1, YTHDF1, PLRG1, LMNB1, ARHGAP35, COPS5, ITPR2, KCNAB2, CSNK1A1, LOC102724159, BET1, AP3B1, NEDD8, IFT25, MACF1, UBE2O, CBL, RAPGEF6, ICAM2, SMS, IGSF8, DNMBP, RPP30, PRR12, DYNC1I2, RBBP7, ARL13B, TIPRL, USP16, NF2, CHLSN, MYH10, NBN, MEPCE, RPIA, USP6NL, ABL2, SMARCD3, CDK13, ARFGAP3, HTT, DDX19A, RAB11FIP5, CHD1, SEPTIN6, CWF19L1, MAPRE1, PRPF40A, KIAA0319L, RB1, MRE11, PALD1, CYFIP2, CUEDC2, TRAT1, AAR2, SEC11C, SCD5, ITM2C, TANC2, ORAI1, SRP68, EPN2, NOL11, ANKRD27, RGS14, TMEM109, TAF15, CNOT12, SHMT1, ATG2B, WDR1, SV2A, RP2, EIF5B, MCM4, WASHC2A, TCERG1, TMEM201, HLA-A, GPN1, NCAPH, DENND6A, ANXA1, RNF34, GRIPAP1, UCHL5, TTI1, SMG7, DGKA, STX18, LRP8, PSD4, CMAS, CD2, STMN1, KIF16B, NAP1L1, ARHGEF2, STX12, TTLL12, PARK7, YLPM1, APPL1, PTPN2, SIPA1L2, BPNT1, SLC1A4, USP24, DOK1, SHC1, TUBGCP4, BRCA1, BPTF, USP8, STRN4, TEX264, ARAP2, CAMK4, ARL1, CUTA, OSBP, IP6K1, CCT6A, ARHGDIA, ZYX, STK39, PEX5, TAB3, HPRT1, KNL1, XRCC6, RAB2B, USP32, FHL1, SASH3, GSPT2, NOC4L, PARP16, SNX3, AHCTF1, CHAF1A, GDI1, TNRC6C, APBB1IP, KDM1A, SEPTIN9, SNRPB, CCNK, ARHGAP4, MIF, RAB43, PIK3R4, EIF2S2, MDH1, TBC1D10A, CAPZA1, MPZL1, RAB9A, BRAF, CAP1, RPAP3, GTF3C1, WDR12, FAH, PFDN2, MTMR1, GPATCH1, KDM3B, FNBP1, SYPL1, DHX29, GIT1, CSK, YWHAE, NUP50, ELMO1, RFTN1, PIP4K2A, SLAIN2, CRLF3, ELP4, GTF3C4, NUP133, CPSF7, MED23, GORASP2, BCL2, PPM1A, SWAP70, PPP1CA, PUF60, RBM25, ZFYVE16, ADA, GPHN, RRM2, PSMC5, WDR20, PRKAR2A, NFKBIE, SNAP29, EDC3, HBS1L, RPGR, QARS1, ENAH, LGALS9, TNRC6A, ARFGAP1, SRP54, UBLCP1, DCTN1, TSC1, POGZ, SEC22A, DDX21, ARHGEF7, NEDD4, SPAG9, SLC6A6, NEO1, MKI67, APEH, STRAP, TNPO3, ALG9, ZNF281, GGA3, TPD52L2, IST1, BORCS6, PPP2R5D, ITK, ARHGAP30, FERMT2, ANKS6, EPB41L4B, NDRG3, ITPR1, FLOT1, UACA, ZC3H14, PPP4R3A, GOT1, PTK2B, CHERP, LIN54, PHACTR4, ABHD17B, SPAG1, DGKB, LPCAT3, SNX29, SLC35G3, PSMA2, RNF7, FXR1, LZTS1, TACC1, NOL10, MAPT, OGFOD1, ATP11B, DNAJC7, MYH14, CHMP5, SQSTM1, GPRIN1, TBC1D5, RABL3, GAS7, UBAP1, MAVS, ARL3, EEF1D, DCPH1, RABGAP1, MAP1A, RPS6KC1, SON, UBE2V1, WIPF1, TBCE, ANXA6, ATIC, POLR2A, SEC24C, SAFB2, GOSR1, GIMAP1-GIMAP5, EIF3F, ASRGL1, YTHDF2, PRKDC, MGA, EPS15L1, TMED4, UPF2, ACTL6A, ORC3, FLOT2, PSME2, RPLP1, MSTO1, SLC20A2, NCK1, CEP152, NUMB, TTF2, GSR, ATP13A3, RGS12, THUMPD3, STAMBP, SRRM2, CEP85, MARK2
Column: media-6.xlsx-Sheet2_Overlap_Bv-2_vs_JTC-Unnamed_2

Genes (335): GOSR1, SLC12A9, ATP2C1, ESYT1, SBF1, AP2S1, KIAA0319L, DHCR7, XPO1, XPO7, GALNT7, GNAS, ARF6, IPO7, CD3E, GALNT2, MARCKSL1, LBR, KCNA3, ARFGEF2, CD82, TMED2, AAAS, BET1, CISD2, ORAI1, CLPTM1, PREB, TRAF3IP3, MSTO1, PIKFYVE, PNPLA6, NDC1, STOM, PTPN1, KPNA3, CLIC4, CBL, FUT8, SLC20A1, SLC3A2, ALG11, ZAP70, GOLGB1, ALDH3A2, SRPRB, CNN2, MPP1, NUP88, PECAM1, ITPR2, SLC19A1, MGAT2, NOMO2, SLC20A2, ERAP1, SOAT1, EPB41, PIGK, CORO1A, ITGB2, SLC29A1, KIRREL1, JAM3, PTK7, MAN1B1, VAT1, CCDC47, ATP5F1C, USE1, HMOX2, OSBPL5, SIT1, ATP2A2, COPG1, CLCN3, ACTL6A, VAMP5, HS2ST1, CXCR4, PARP1, COPB1, PIGU, TRAM1, SNAP29, CCDC88A, SYNGR2, RAF1, SLC1A5, ARFIP2, EPS15, ACSL4, MADD, LMAN1, RCE1, COPA, SEC24B, RTN4, NUP214, ATP1A1, TFRC, CD5, SHC1, STX18, MAPT, ALG1, NCKAP1L, SGPL1, HDLBP, PARD3, ZYX, RDH11, NECAP2, TMPO, ANKLE2, SPCS1, SEC61B, ZFPL1, CUX1, KCNA2, MPZL1, ERBIN, PICALM, ARRB2, HNRNPM, ELMO1, ACSL3, USO1, LRRC59, SRPRA, NF2, YKT6, LRP8, CD3G, TMED4, SUN1, SYNRG, COPZ1, STT3B, SPAG9, ABCC1, BCAP31, RANBP2, ICAM2, SORL1, MTOR, VAPB, UBIAD1, M6PR, PSMG1, TMEM106C, CDK5, PTPRK, TAPT1, ICAM3, OSBPL8, KTN1, NBEA, TMED10, ATP1B3, GALNT1, KIAA2013, TUSC3, ITGA4, NPLOC4, IL2RG, SEC23B, COPB2, ASPRV1, SYPL1, CNST, NCEH1, SELPLG, MOSPD2, EPHX1, DNAJB12, IGF2R, SLC12A2, FADS2, SLC30A5, TRAT1, TMED9, LEMD3, RASA3, SORT1, GOLGA5, EMC1, FAM171A2, TNFRSF8, CD81, EBAG9, SLC16A1, POLR2M, HLA-G, ITM2C, CSNK2A1, PRKAR2A, RANGAP1, RAE1, ALG5, BSG, CD3D, ACTN1, HSD17B12, STX5, SEC22A, TSPAN7, PLXNA3, MAVS, CUTA, TRIM23, ANKFY1, ARL6IP5, CD99, NUP210, LMAN2, TMX2, CD2, ADRM1, CDC42, ARFIP1, SNAP23, MAN2A1, PKP4, IGSF8, RAB35, ARCN1, AP1S1, ADAM10, NUP50, LCK, ITGAL, SIGIRR, GLG1, TEX264, BCL2, PTPN6, PRKCB, CD247, AP3S1, HLA-A, ATP6AP1, XXYLT1, MYH9, ESYT2, NUMB, RAPGEF6, SPCS3, CDKAL1, ITGB1, RER1, NUP62, MAN1A2, LNPEP, KPNB1, SPTLC2, FDFT1, DLG1, CLGN, EMD, VAMP7, ABHD12, NUP153, TMED5, SEC22B, STT3A, OSTC, VAPA, CPD, LRP6, USP19, FLOT1, MTDH, LMNB1, ARF1, BPNT2, LMTK2, GNAQ, ITM2B, RAB11FIP5, RNPEP, SLC1A4, ATP2B4, ABCF2, STX10, EVL, MOGS, HEG1, PAG1, TMED3, CSK, STX7, SPN, ABHD13, GOLGA3, AGFG1, RALBP1, MAGI1, EPB41L2, HACL2, CD1A, TOM1, STIM1, CAPRIN1, C2CD2L, STX12, SLC7A1, BNIP1, SLC9A1, BET1L, CD7, PTPN2, RAB14, AFDN, DERL2, TOR1AIP1, NUP98, IPO5, MSN, SLC12A7, POM121, CYP20A1, NPC1, NUP107, NUP133, PARP16, COPG2, ITPR1, UBE2J1, MGAT4A, RPN2, B3GAT3, NEO1, TM9SF2, DCAKD
Column: media-7.xlsx-Sheet1_overlap_mem_proteinvsJTC-Unnamed_2

Genes (1477): USP39, CCT2, EIF4A2, GARS1, ADH5, NELFCD, ENAH, RP2, POP4, SHTN1, KANK2, MBOAT7, U2SURP, DTX1, NEK1, TIGAR, FUBP3, G3BP1, WDHD1, BOP1, CSTF2, CUEDC2, PRKACA, TCP1, GSPT1, TTK, EXOSC4, PRPF8, CDKN2AIP, ARAF, TUBGCP2, TTC4, TMEM109, MTREX, GNA13, SEPTIN1, YWHAE, HSP90AB1, LIN54, GRAP2, PSIP1, PRRC2A, SNX3, SCYL3, CDK13, MCMBP, MACF1, BAG2, NCBP1, USP47, EDC4, DNAJC7, KCNAB2, STIP1, STXBP3, SCD5, EIF2S1, RBM25, PSME2, CTNNBL1, ILF2, DCK, SNRPB, ARFGAP3, RBBP6, GAMT, STK26, SRA1, BRCA1, AGL, SMAP2, LASP1, XIAP, RNF214, PSME1, USP5, CCDC124, DIMT1, VIPAS39, RSBN1L, IRAK4, TAF6, GAK, EXOSC8, WDR36, HDAC2, ENDOD1, TTN, HELZ, ARFGAP1, ATG3, CCDC138, RHEB, NOP14, PRP4K, PPME1, DNAJC9, WIPF1, RBBP7, TMEM222, UTP3, PLEKHA1, RRM1, MEPCE, API5, PNP, RNH1, PSMB9, NPEPPS, CNOT2, MMS19, SQLE, THEMIS, UCHL5, PRKAA1, AKAP8, RAB27A, EIF2A, USP24, FMNL1, AP2M1, SUPT16H, NUP93, PSMD6, RAB5C, LPP, TECR, HSPA8, ACTMAP, IGBP1, GPATCH1, ERGIC1, UBE3A, PIK3R4, DCTN4, IFI16, BYSL, RNF34, PRPF40A, ARL3, ANKRD28, SAFB2, NUDT1, RFC4, RUFY3, MVB12A, PIP4K2A, GGA1, LDAH, ANAPC7, MAT2A, DDX1, SPART, EPS15L1, TXNL1, TMSB4X, APOBR, BOLA2, YARS1, DDHD1, CIT, NCAPD2, MYO1B, CSRP1, RAC1, HMGCS1, RUNX1, STARD3, RNF121, TAF15, WASF1, DDB1, PCBP1, MCM6, SFPQ, DAGLB, LSM2, TBCD, SAAL1, RNASEH2B, ZDHHC5, ZFYVE9, SF3B3, CHMP7, LCLAT1, ADD3, USP7, GBF1, YTHDF2, PEBP1, GLO1, SEPTIN6, EIF4E2, ATP6V0A2, SPG21, ARF5, VEZT, AHCTF1, WASHC2A, PPP3CB, RHOG, MYO1G, ARPC1A, PARP10, AP3D1, SF1, ELOA, SLC7A5, PALD1, DCTN1, RAD21, EIF3I, USP16, GRWD1, ARHGAP32, AMPD2, TAGLN3, CHMP4B, IMPA1, TULP4, CHD1, CHD4, ZC3HAV1L, NCKAP5L, FERMT2, EXOC2, ARPC2, TAF1, CHMP2B, CNOT1, PI4KA, PRR12, NUP188, MYH10, SCFD1, PLEKHO2, CBFB, EIF4B, SAR1B, DHX29, RAB11B, KPNA4, CAMLG, SRPK1, RGS14, MAP4K4, DRG2, SSH2, GAPVD1, PSMC1, PLIN3, CHTF18, TTF2, ATG2B, CASP8, PLK1, TELO2, ROCK1, PATL1, MOB1A, MIS18A, RNF7, ARF4, UBE4A, SNAP47, DNAJC13, SEPTIN7, HMBOX1, DDX18, INTS3, ARHGAP39, IGF2BP1, FLNA, ATIC, ATXN2L, DNAJB1, CCT3, AMOT, BCL11B, UPF1, LIMD2, ATP11C, PPP1R12A, PAK4, TCOF1, SND1, SLC38A1, MINK1, KIF5B, BUB1, WDR75, ABCE1, PRDX3, RECQL, C1orf52, PSMC2, PIK3C2A, NIP7, CARHSP1, ROCK2, JPT1, GPRIN1, CAPG, SMPD4, ARHGAP35, TBC1D22A, TPD52, UPF2, EHBP1, COMMD10, DNTT, ADA, EIF3D, SEC63, PRKAB1, KYAT3, RAI1, ZNF598, COLGALT1, TXNDC17, SNX1, DHFR, SON, PPP1R18, VBP1, KDM3B, PIP4P1, SASH3, BABAM2, RUBCN, AASDHPPT, WASF2, RHBDD2, VTA1, UACA, CMPK1, SEPTIN9, RASAL3, VPS26A, RPS6KA3, ZC3H15, RPTOR, PSMA4, ARAP2, OSBP, GPHN, NUP155, YIPF5, CCNB1, DCPH1, GPAT4, ARHGEF18, WDR12, BRIP1, CDV3, SEC23A, TARS1, CNOT12, SLC4A7, FANCD2, NIFK, LDHB, CORO7, ABI1, TANC2, COTL1, CPSF1, GOT1, SMG9, TNRC6B, RIF1, BRAF, GEMIN5, GDI2, STRN, LCP2, SF3B2, CIP2A, RETREG3, CTPS1, VPS13A, FHIP2A, NUP205, TTLL12, SNX17, LYAR, TIPRL, LSS, ABHD16A, CDK1, RUSC2, RALGAPA1, ZW10, BMP2K, IQGAP1, SYAP1, LSG1, TRIM25, CPT1A, CAPZA2, SPEN, UBLCP1, CTTN, ATP11A, CAMSAP1, WDR44, APPL1, SRP54, GMIP, APEH, MTMR6, ESRRG, DHX9, PLEKHA2, SNRPF, TACC3, NCAPH, TLN1, MARF1, GRAMD4, SIPA1L1, RUVBL1, UBXN4, TMEM184B, EPN1, ABHD17B, RRP7A, RPS6KC1, GIT1, KIF13B, UFM1, CEP97, RINT1, WWOX, CDCA2, AP2A2, TBC1D22B, RPL10A, FAM135A, MCM5, RBM28, CAND1, TTI1, AKAP10, TMEM201, DDX46, NR3C1, PPP1CA, IMPDH2, CAPZB, ARHGDIA, RPAP3, PSMD14, SEC16A, GMDS, PTPN23, DDX56, STAMBPL1, RAB6A, PAPSS1, PDLIM7, MOB3A, RCC1, CDK5RAP3, RARS1, RABGAP1, SMARCD3, LYPLA2, ADD1, SQSTM1, PDE3B, BIRC6, NOP2, CEP350, EXOC7, YTHDF1, MAPRE1, CAPN1, EIF2S3, SLAIN2, PSME4, DIS3, SWAP70, NCOR1, ARPC4, NUP35, UNC45A, IPO11, PES1, RTRAF, DYNC1LI1, BCR, TOP2A, SNX6, TBC1D14, CORO1C, PRMT5, SH3GL1, ACTR2, GAS7, SRM, PARK7, DCUN1D1, DHRS7, STAT1, SMARCB1, HSPA6, PYCR3, SEC11A, LOC102724159, KIF11, CCZ1, ATP13A1, TARDBP, UTP15, HCFC1, EIF2S2, SUMO2, MCM4, EFTUD2, HSPH1, SNX5, LUZP1, PSAT1, CLINT1, TMEM87A, NAP1L1, RBM10, TMEM209, DIP2B, PSMD1, NT5C2, DRG1, COPS3, OGFOD1, TNRC6A, NAPG, AKAP11, GTF3C4, USP42, UFSP2, FLOT2, VPS37A, PSMD13, ARHGAP45, RCSD1, GIMAP7, SF3A1, CUL4B, ANO6, CSDE1, PTPA, HUWE1, RAB2B, DGKB, DDX47, G6PD, UGGT1, IDI1, SEC31A, URB1, SPAG1, GSK3A, KIF16B, POLR2A, MYOM2, PPA1, UBR1, CHMP4A, AIMP2, NELFB, ATG4B, SNX2, RSPRY1, CAMK4, DPYSL2, XPNPEP1, OSCP1, SCYL2, SIRT2, PCBP2, SUGT1, GTF2A1, SEC24C, STAG2, CNOT11, ECHDC1, RABL3, TBC1D5, AP4E1, NUDCD2, UBAP2, FER, MAP4, PSMD5, RPA3, RCC2, TMEM97, HNRNPF, GFPT1, CCNK, NOC2L, ZNF207, ATP11B, SCD, ATL3, CMTR1, ANKS1A, YEATS2, LYPLAL1, MDN1, GRK3, SART1, NCK1, PPP2R5D, CLCN7, EIF4G1, NEDD4, NARS1, MARK3, UBA2, CMAS, PPIG, PFAS, RPL12, INF2, RRP1B, EIF3C, EHD1, MEN1, TRAPPC12, FNBP1L, DDX19A, DVL2, PLAA, PAK2, XPOT, RSL1D1, PSME3IP1, SLC38A2, KAT7, PDCD6, LPCAT3, OSBPL11, STAU2, RIPK1, RETREG2, PSMD3, CYBC1, NUP58, RASSF5, AP1B1, RABL6, GPN1, GTF3C5, CDC37, EMC3, PGLS, EEF2, PRRC1, C1orf198, MIOS, PPP2R2A, CEP43, N4BP2, PFDN2, EEF1D, YIF1B, ZDHHC20, CNDP2, RANBP1, XRCC5, DEPDC1B, PACC1, RFC1, CEP152, POLR1G, INCENP, NUDT16L1, MED23, METTL16, STK39, ACLY, TCERG1, PTPN11, THOC2, XRN1, CARS1, CNP, UBASH3A, SIPA1L2, SACM1L, NF1, CCT6A, NME2, VIM, RAN, PDS5B, MIF, ALOX12B, ARL1, NCOA7, PPP1R13L, NUMA1, GLRX3, C2CD5, EIF3H, PEX5, TACC1, UBAC2, RASA2, CD2AP, WDR43, LAMTOR3, CLTC, SNX29, FLNB, PPAT, IFT25, BPTF, NELFE, PPFIBP1, USP15, USP10, SMARCA4, MICAL1, USP14, LMO7, AHCYL1, RPLP1, SMCR8, QARS1, DCPS, TSC2, ACBD3, ZFYVE1, CYLD, SNRPD2, WASHC5, IPO8, EXOSC9, HAT1, KARS1, AHNAK, NAP1L4, PTAR1, ASRGL1, PRPF6, HELLS, SF3B6, NUP43, GNAI3, ISOC1, PSMC3, OXSR1, FOXK1, RBSN, ANKRD27, NCAPG, MRPS5, EIF4A3, ERO1A, MPDU1, TAB1, NONO, TMED7-TICAM2, RGS12, PLEKHA7, ARHGAP30, ABCF1, TUBGCP4, DYNC1H1, DDX21, GIMAP1-GIMAP5, TBK1, TNRC6C, SYNJ1, TRIP13, ACTN4, BRCA2, MYBBP1A, HTT, DOCK7, EIF3J, RPS6KA1, DBN1, TCF12, HGS, UTP6, BUB1B, EIF5, XRN2, RRP12, KNL1, BAG6, EXOSC7, PPP4C, NDRG3, TYMS, LSM14B, SLC30A7, RB1, IKBKG, PPP6R1, GEN1, MAD2L1, GBE1, CDK6, ST13, SEC11C, DDX3X, CYFIP2, RPS3, FADS1, CCT8, MYG1, BLTP3B, COPS5, VAV3, RNASEH2A, JMY, ENSA, EIPR1, ANKRD17, ETNK1, PA2G4, AUP1, NEDD8, STAM, NCAPG2, LLGL1, STAT3, CEP170, PUF60, ERGIC2, NAT10, CUL3, CCT4, EIF3G, PRKCA, XRCC6, STRN3, IP6K1, BICD1, NFATC2, ARHGEF7, MAP1A, BZW2, FGD3, PSD4, FUBP1, DOCK2, FYB1, HBS1L, NAE1, RRM2, GTF3C1, CLPTM1L, RALGAPB, FDPS, LARS1, RAB2A, CSNK1A1, RPA2, SRPK2, DOCK9, NBEAL2, SH3KBP1, FARSA, MGA, CCDC43, ELOC, VPS35, PLCB1, BORCS6, ATP13A3, VCPIP1, BUB3, UTS2, GPS1, SLC10A7, DOK2, SLC6A6, PREP, ZC3HAV1, STMN1, JAKMIP1, GNPDA1, SCAMP2, CACYBP, NCK2, SRP68, TDP2, GNAI2, POLR2G, CC2D1A, ZDHHC18, PFN2, RUSF1, EPB41L1, USP32, ZNF281, IFIT5, PARG, BZW1, MARK2, ANXA1, AP3B1, SEC23IP, TMED8, PPP6C, CCDC88C, ATL2, AQR, PDCD6IP, DHX30, NOL6, SEC24D, APEX1, SIPA1L3, SMS, FANCI, DIAPH1, VPS13D, ORC5, SKAP1, ARL13B, CCT5, CIAPIN1, SPTAN1, BTF3, PPIP5K2, EIF4H, OLA1, ARHGAP27, TSC1, LPCAT4, PCNA, ILKAP, ITK, WDR7, IST1, CHERP, METTL21A, TALDO1, PYGB, RPLP0, PRIM1, SNRPA1, VPS53, CKAP5, TANC1, PDXDC1, TRIP12, ZCCHC3, NXF1, SMAD2, GSPT2, SENP1, HACD3, CC2D1B, VARS1, SLC39A14, ABR, TOP2B, IRAK1, HPRT1, ARHGAP25, RBM17, AGAP2, GOPC, GART, SCYL1, FIP1L1, DDX24, MARS1, TBC1D10A, UBE2O, STAT2, DGKA, INPP5B, EIF5B, MYH14, DNMT1, ARHGEF2, RPP30, TIAL1, KIAA1549, WDR3, EPB41L5, CCDC102A, SPRR1A, SNRNP200, ADAR, EPHX2, TRAPPC8, AKAP13, SNW1, AAK1, SAR1A, WDR1, DHX36, HSD17B11, TANK, YWHAQ, RUVBL2, ENOSF1, HEATR1, CERT1, YWHAH, EIF4E, ABCF3, TP53BP2, EIF3F, HDGF, TPD52L2, MPG, PLCG1, TBL3, GRK2, VPS16, INPP4A, MAPRE2, CHD2, SYMPK, PFKL, ADSL, N4BP1, RAB10, GOLGA4, EIF3L, NIT2, FASN, PKN1, LDHA, ETF1, SORD, GCLC, PPFIA1, MTMR1, NISCH, CYRIB, PGD, MON2, RAB43, SPTBN1, MED15, LGALS9, PCYT2, TMCO1, ITSN2, HDAC1, PAICS, SEC24A, SEC61A1, PUM3, NUMBL, ELMOD2, UBAP1, GANAB, LAMTOR1, ARL4D, TBC1D10B, WIPI2, DARS1, ISG15, KPNA2, FLII, RAP1B, ARHGAP15, CHAF1A, RACK1, NOL10, SNRPC, CCAR2, RPS21, EP400, PTPN22, TFG, AP1G1, SLK, DEF6, CLASP2, STRN4, PHIP, TM9SF3, UBE2V1, ARHGAP4, ARPC1B, XAB2, CHUK, ALG9, SRP72, ABL2, CRLF3, HNRNPA0, MAPKAPK3, SRSF11, PRPF3, ARPC5, CEP85, ARHGAP1, UBA5, PPM1A, DNMBP, NOL11, STRIP1, SNX27, ATG2A, DHX16, UBR5, RAB1B, EPB41L4B, TPP2, ATP6V0A1, RAB3GAP1, DPP3, ARFGAP2, TASOR, PPP4R3A, GIT2, SNRPE, CAPZA1, RAB7A, PSMD11, RD3, DHX37, ITCH, EXOSC10, CROCC, PPP6R3, RIC8A, ZFYVE16, CRYBG1, ERGIC3, FAF2, EDC3, STRAP, TRAPPC9, TBL2, HOOK3, EMC4, VPS8, KDM1A, SSR3, CARMIL2, PCNP, COG1, RESF1, PDLIM5, STK38, TWF2, EHBP1L1, ARPC3, CLEC16A, GDI1, OCRL, EFHD2, SPNS1, TMEM165, NHERF1, TNPO3, PARVG, XPO5, ORC3, NMT1, SMARCA5, MDH1, CDCA3, GORASP2, ATXN10, RPGR, ZZEF1, ANKS6, DYNC1I2, FAM120A, ZC3H14, LYSMD2, NFKBIE, RAB33B, TAB3, TASOR2, RBM14, CUL2, DKC1, RAB9A, FRYL, SMU1, ZMPSTE24, RIC1, YTHDC2, JPT2, RAB18, RNMT, RPIA, PSMD12, LZIC, ANKHD1, TRRAP, CPSF7, SLC35E1, DOK1, PSMC5, HINT1, RAB3GAP2, RABGAP1L, DDX6, CSTF3, ASCC3, CLUH, TMOD3, RICTOR, PKN2, LRBA, KDSR, LNPK, LPCAT1, PALM2AKAP2, DHCR24, POGZ, AFG2A, SF3B1, IGF2BP3, KLC1, HSP90AA1, AHSA1, CHLSN, LIG3, PTK2B, NPM3, DENND11, PRRC2C, EIF3A, TM9SF4, HSPA4, RFTN1, EIF3E, TXNRD1, RGPD3, RUFY1, AARS1, PRPF19, IPO9, ACOT7, CSNK2B, SREK1, NUDT21, VPS13C, TSN, PLEKHA5, HCLS1, FAF1, SURF4, TAP1, PRPSAP2, HTATSF1, ELP4, VPS33B, TBC1D2B, CPSF3, USP6NL, FAH, DOCK10, TNPO2, TM7SF3, DCP1A, GTSE1, PURA, TBCE, NEMF, CRACR2A, SF3A3, BRI3BP, EEF1B2, STK4, PLRG1, RAC2, GPATCH4, PTBP1, RNF213, C11orf58, CCDC117, NUDT5, MKI67, PEAK1, PGAM1, NANP, NUDT2, ELP1, CWF19L1, UFD1, NOC4L, BRCC3, SNRNP40, DDT, UBAP2L, SCAMP3, CAP1, ESD, RFX1, PRAG1, ANXA6, LRRFIP1, IPO4, FERMT3, YLPM1, CASKIN2, HAUS6, CDC27, ERCC6L, STXBP5, RPRD2, MOV10, GGA3, MDC1, EMC8, CDK2, CDS2, PRKDC, GAPDH, CRNKL1, PDLIM1, PGM2L1, EXOC4, PRKCSH, PSMA2, RAB11FIP2, NBN, AHCY, ZNF148, SLC30A6, PRDX1, BPNT1, PLCL2, GNE, AP2B1, LIMD1, FXR1, PCID2, WDR18, KIDINS220, LMBRD2, BIN2, GLIPR2, PRDX6, IARS1, ACAT2, PPP6R2, NEDD1, EEF1G, WDR20, SLC35G3, NUDC, DENND1C, EPN2, GMPS, SIN3A, LCP1, TAOK3, USP8, CFAP20, SHMT1, WARS1, VCP, SEPTIN2, FAM111A, ARID1A, SCAMP1, FAM114A2, SMG7, NCAPD3, TNPO1, PDAP1, CAD, GPI, CSE1L, NAA15, SPATA2, MAGOHB, PAFAH1B1, NOP56, NUP42, CHMP5, EIF4G2, DENND6A, PSMD8, TBC1D15, RPS27, PIK3C2B, FHOD1, AGPAT1, LZTS1, SYNJ2, PPP1R15B, ANAPC1, FHL1, RELCH, DDX54, TOLLIP, GSK3B, GYS1, TTC1, GNL1, SRRM2, SLC30A1, NEK9, UBR4, CNNM3, STAMBP, AP1M1, RAB8A, PHACTR4, NBEAL1, VAV1, POLR2B, ARL6IP4, ARHGDIB, MAPKAP1, SMCHD1, PSMC4, EIF3B, SKA3, RAP2B, RNF114, APBB2, TOE1, SCRIB, PPP1CC, ARHGEF6, PGM2, PABPC1, NSFL1C, BRD4, USP9X, FKBP15, LARP1, GSR, GRIPAP1, PSMD2, ATP2A3, TAGLN2, ATP6V1H, GCN1, SCPEP1, CDC45, FNBP1, SLC2A1, SV2A, SLC39A11, ALMS1, RAB11FIP1, PDS5A, SAFB, DBNL, AVL9, APBB1IP, PPM1G, THUMPD3, MRE11, LPXN, REPS1, TXN, SMC6, DPY19L1, SMC2, PRIM2, SSRP1, NAA50, RPL11, PSMB5, CHORDC1, YTHDF3, EPRS1, TKT, UNC13D, CDC50A, AAR2
Column: media-7.xlsx-Sheet1_overlap_mem_proteinvsJTC-Unnamed_4

Genes (280): PTPRC, ATF6B, ERLIN2, PARP1, SGPL1, TMX1, CD180, ABHD12, CAPRIN1, ACSL4, SEC61G, SYNGR2, TMX2, TMX4, TLR2, FKBP8, TYW1, PIGT, NCKAP1L, PLSCR1, DAB2, B4GALNT1, USP19, ARFGEF2, MAOA, HACL2, SLC3A2, PTPN6, MSMO1, TMED5, SORBS1, CISD2, SLC25A3, CANX, M6PR, TFRC, ABCD3, EIF2B1, TM9SF2, MPP1, SLC20A1, OSBPL8, DEGS1, MAN1A2, ANKLE2, SEC24B, UBE2J1, ATP2A2, DPM3, VRK2, CLIC1, KLRG2, GNAQ, DHCR7, PNPLA7, MGAT1, CLIC4, EMC1, RRBP1, ARF6, LBR, UGT1A7, GGCX, HLA-G, CYP20A1, ERBIN, TMED10, SLC33A1, SLC7A6, SLC7A1, MYH9, OSTC, TOM1, SPCS3, ABCA1, SOAT1, ESYT1, COPA, ADGRE1, GALNT6, DCAKD, SLC12A6, FAR1, SPCS1, HMOX1, CSMD2, AP3S1, KIAA2013, SLC39A1, NECAP2, SLC12A7, RAB14, SYNRG, DHRS7B, ATP2B1, NCLN, SEC22B, DPM1, ACSL3, TCIRG1, SLC1A5, BAX, CPD, AMFR, SSR4, ABCC1, TIMM50, NOMO1, ITGAX, IPO5, CYB5R1, EPB41L2, CLPTM1, ICAM1, ARCN1, GPNMB, LRP1, STIM1, ACSL5, UQCR10, CD68, XPO1, LGALS3, AAAS, ITGB2, CORO1A, COMT, RPN1, SIRPA, TMED9, TOMM22, LMAN2, LAMP1, MTDH, ABCB1, ALG5, SSR1, FKBP11, VAPB, ATP5MK, SRPRA, LNPEP, GALNT2, SEL1L, MAN2A1, SRPRB, ARF1, LRRC59, ASPH, TMPO, RER1, TMED7, KCNA3, MYOF, ATP1B3, SPTLC2, NUP98, DERL1, COPB1, DERL2, ATP1A1, SLC25A4, ERAP1, SPTLC1, RNPEP, RAB35, NUP160, MGAT2, NUP210, MLEC, SORL1, ATP6V1C1, ANPEP, ATP7A, PTPRA, AGFG1, SLC25A5, SYNGR1, EBP, SLC29A1, VAPA, DAD1, RDH11, ARL6IP5, POR, NDC1, ATP5PB, NPC1, TRPV2, SLC12A9, PIGS, MAGT1, SLC25A13, TIMM23, SLC12A4, MOSPD2, MTX1, AFDN, SLC16A10, FCER1G, STT3B, BSG, COX4I1, APMAP, CD63, RPN2, CYP51A1, PREB, PIGK, LMAN1, MOGS, ESYT2, GPAA1, STX7, CSF1R, IGF2R, CYB5R3, KPNA3, TNFRSF1B, COPB2, SLC75A1, ATP6AP1, IPO7, SLC30A5, STT3A, COPG1, ITGB1, ADAM17, GNAS, TOR1AIP1, USE1, KPNB1, EMD, RANBP2, PLXNB2, SUN1, YKT6, SEC61B, SLC16A1, GDPD1, NDUFA9, CDC42, ITPR3, NUP85, HDLBP, MRC1, HMGCR, PICALM, KTN1, GLG1, CYB5A, KCNA2, STOM, AP1S1, ACSL1, CYBB, VAMP7, HLA-DRA, RCE1, KRTCAP2, EMB, TRAM1, PIGU, NCEH1, TRIM23, MAN1A1, PTPN1, DNAJC1, TAPBP, EPHX1, ACBD5, MCL1, DDOST, RTN4, TMX3, SEC23B, CCDC47, VAT1, GALNT7, HSD17B12
Column: media-7.xlsx-Sheet2_overlap_mem_proteinvsBV2-Overlap_between_human_membrane_proteins_and_Kv1_3_interactors_in_BV-2_cells

Genes (28): SLC3A2, ICAM2, JAM3, TFRC, TRAT1, SELPLG, CD1A, CD247, HLA-A, CD3D, BSG, HLA-G, CD7, SIT1, ITGB1, ITGAL, ICAM3, ITGB2, PECAM1, CD5, CD99, ITGA4, IL2RG, SPN, CD2, TNFRSF8, CD3E, CD3G
Column: media-7.xlsx-Sheet3_STRING_analysis_proteins-Protein_Clusters_identified_in_Jurkat_T-cells_or_Bv-2_cells_Kv1_3-membrane_interactors_by_STRING_analysis

Genes (32): GRHPR, HADHA, IDH2, ARG1, CYB5R3, DLAT, ACP1, PCCA, GLRX, FH, DLD, IDH3A, IARS2, ME2, HAL, CS, SLC25A3, SHMT2, GLUL, MCCC1, PRKAG1, PHGDH, HLCS, PDHA1, UMPS, MDH2, GGCT, PRDX5, MTHFD1, ACO2, GOT2, PC
Column: media-7.xlsx-Sheet3_STRING_analysis_proteins-Unnamed_1

Genes (35): FCER1G, COMT, CSF1R, ITGAX, ATP1B3, ADAM17, PTPRA, BSG, TNFRSF1B, EMB, LRP1, APMAP, ITGB1, HLA-G, PLSCR1, HLA-DRA, SIRPA, CSMD2, ICAM1, SLC3A2, STOM, PTPRC, CPD, GDPD1, MRC1, CD180, KIAA2013, TFRC, ABHD12, TLR2, ITGB2, PLXNB2, KLRG2, LNPEP, ANPEP
Column: media-7.xlsx-Sheet3_STRING_analysis_proteins-Unnamed_2

Paper: PMC11760797 (part 4 of 6)
